Paper: PMC12634700
Gene lists read by software from the paper's tables and supplementary files (Rummagene). Names were converted to human gene symbols, whatever the organism studied; row order is not kept.

Column: 383_2025_Article_6246.nxml-Table_1-Gene
Genes (5): GAP43 GAPDH PTTG1 TH TUBB3
